Source: Rummagene, which extracts columns of genes from supplementary tables. Genes are given as human symbols even where the study used another organism, and not in the table's order.

Genes (5): AKT3, AREG, CSF1, MAP3K7, MAPK9
Column: fphar-14-1123882.pdf-1-Gene

Paper: PMC10232735
